Source: Rummagene, which extracts columns of genes from supplementary tables. Genes are given as human symbols even where the study used another organism, and not in the table's order.

Genes (16): SHF, IL17RD, B4GALNT3, GPRC5B, KCNH2, TXNRD1, SPART, AOX1, ZFP36L2, HLA-F, HIF3A, RHCG, TMEM106A, RASGEF1A, TCAF1, GFI1
Column: v1.xml-Table_2-Gene

Genes (9): SCGB3A1, RHCG, TMEM106A, SALL2, TRIP6, AOX1, HES5, TAC1, OXGR1
Column: v1.xml-Table_3-Gene

Genes (13): SHANK2, HLA-G, CLIP4, NFAM1, RARB, IER3, SEPTIN9, PRAP1, HLA-E, RARA, NRXN1, HFE, DGKZ
Column: v1.xml-Table_4-Gene

Paper: PMC4928710
